Gene lists read by software from the paper's tables and supplementary files (Rummagene). Names were converted to human gene symbols, whatever the organism studied; row order is not kept.

Genes (6): KCNE1, SCN1B, KCNH2, SCN5A, ANK2, RYR2
Column: euad313_supplementary_data.docx-1-Gene
Caption: 174 genes detected in the Human Gene Mutation Database as causing cardiovascular disease (see **Supplementary material online**)  Click here for additional data file

Genes (13): PKP2, MYH7, DSG2, TTN, DSP, MYBPC3, SGCD, JUP, MYH6, TNNI3, TMEM43, NEXN, DSC2
Column: euad313_supplementary_data.docx-3-Gene
Caption: 174 genes detected in the Human Gene Mutation Database as causing cardiovascular disease (see **Supplementary material online**)  Click here for additional data file

Paper: PMC10639093
